Gene lists read by software from the paper's tables and supplementary files (Rummagene). Names were converted to human gene symbols, whatever the organism studied; row order is not kept.

Genes (7): ATM BRIP1 CDH1 CHEK2 NF1 PALB2 TP53
Column: v1.xml-Table_2-Gene

Paper: PMC7376605
